Gene lists read by software from the paper's tables and supplementary files (Rummagene). Names were converted to human gene symbols, whatever the organism studied; row order is not kept.

Genes (7): COL1A1 GAPDH HIF1A IL11 MMP14 NOTCH3 THY1
Column: tcr-14-05-3113.nxml-Table_1-Gene

Paper: PMC12170269
